Paper: PMC13812706
Source: Rummagene, which extracts columns of genes from supplementary tables. Genes are given as human symbols even where the study used another organism, and not in the table's order.

Column: mmc1.docx-2-Symbol; mmc3.xlsx-Fig_4A_C_E-Symbol_1; mmc3.xlsx-Fig_4E-Overlapped
Genes (17): CCAR2, KAT5, MRE11, NONO, PRKDC, PRPF19, RAD50, RPA2, RUVBL1, RUVBL2, SMC1A, SMC3, TRIM28, UBR5, VCP, XRCC5, XRCC6

Column: mmc3.xlsx-Fig_4A_C_E-Symbol
Genes (176): ACLY, ACTB, ACTG1, ANLN, API5, ATP1A1, ATP5F1A, ATP5F1B, ATXN2L, CAND1, CCAR2, CCT2, CCT3, CCT4, CCT5, CCT6A, CCT7, CCT8, CDKN2AIP, CEP170, CHD4, CKAP4, CKAP5, CLASP1, CLASP2, CNN3, CNOT1, COPA, COPB1, COPB2, CPNE3, CPSF1, CSTF2, CSTF3, CTNNA1, DARS1, DCTN1, DCTN2, DDX21, DHX9, DNAJA2, DNM1L, DYNC1H1, EDC4, EEF1A1, EEF1A2, EEF1G, EEF2, EIF3A, EIF4A1, EIF4B, EIF4G1, EIF4G2, ELP1, ENAH, EPRS1, FASN, FAT1, FLNA, FUBP1, FUBP3, G3BP1, GOLGA5, GPKOW, H1-2, HCFC1, HMMR, HOOK3, HSP90AA1, HSPA1B, HSPA5, HSPA8, HSPA9, HSPD1, ILF2, ILF3, IMMT, IRS4, KAT5, KDM1A, KHSRP, KIF5A, KIF5B, KLC1, KLC2, KPNA2, KPNB1, KTN1, LUC7L2, MAP4, MAPRE1, MATR3, MCM3, MRE11, MTA2, MTDH, MTREX, MYBBP1A, MYH9, NAP1L4, NCAPD2, NONO, NUCLEOLIN, NUP153, PAICS, PCBP1, PCBP2, PDAP1, PDS5A, PHGDH, PKM, PLIN3, PLK1, PPM1G, PPP1R10, PPP2R1A, PPP4R2, PRKDC, PRPF19, PRPF8, PRRC2A, PTBP1, RAD50, RANBP2, RANGAP1, RNF40, RPA2, RPAP3, RUVBL1, RUVBL2, SAFB, SERBP1, SF3A1, SF3B1, SF3B2, SF3B3, SH3GL1, SMC1A, SMC2, SMC3, SMC4, SMU1, SND1, SPAG9, SRP68, SRP72, SRRM2, SYMPK, TAGLN2, TCEA1, TCOF1, TCP1, TLN1, TMPO, TPR, TRIM28, TRIM33, TUBB, TUBB4B, TUFM, TXLNA, UBR5, USO1, VAPA, VASP, VCL, VCP, VIM, XRCC5, XRCC6, YBX1, YWHAB, YWHAQ, YWHAZ, ZC3HAV1, ZW10

Column: mmc3.xlsx-Fig_4E-GO_DNA_repair
Genes (377): ABL1, ABRAXAS1, ACTL6A, ACTR5, ACTR8, ADPRS, AGER, ALKBH1, ALKBH2, ALKBH3, ANKLE1, AP5S1, AP5Z1, APEX1, APEX2, APLF, APTX, ASCC1, ASCC2, ASCC3, ATR, ATRIP, ATRX, AUNIP, BABAM1, BABAM2, BARD1, BCCIP, BLM, BOD1L1, BRCA1, BRCA2, BRCC3, BRIP1, CDC14B, CDC5L, CDK1, CDK2, CDK7, CDK9, CENPS, CENPX, CEP164, CETN2, CGAS, CHAF1A, CHAF1B, CHD1L, CHEK1, CHEK2, CHRNA4, CINP, CLSPN, CUL4A, CUL4B, CYREN, DCLRE1A, DCLRE1B, DCLRE1C, DDB1, DDB2, DDX11, DNA2, DTX3L, DYRK1B, EID3, ELOF1, EME1, EME2, EMSY, EPC2, ERCC1, ERCC2, ERCC3, ERCC4, ERCC5, ERCC6, ERCC6L2, ERCC8, ETAA1, EXD2, EXO1, EXO5, EXOSC10, EYA1, EYA2, EYA3, EYA4, FAAP100, FAAP20, FAAP24, FAM111A, FAN1, FANCA, FANCB, FANCC, FANCD2, FANCE, FANCF, FANCG, FANCI, FANCL, FANCM, FBH1, FBXO6, FBXW7, FEN1, FH, FMR1, FOXM1, FZR1, GEN1, GTF2H1, GTF2H2, GTF2H2C_2, GTF2H3, GTF2H4, GTF2H5, H2AX, HDAC10, HDGFL2, HELB, HELQ, HERC2, HINFP, HMCES, HMGB1, HPF1, HROB, HSF1, HTATSF1, HUS1, HUWE1, INIP, INO80, INO80B, INO80C, INO80D, INO80E, INTS3, JMY, KAT5, KAT7, KIN, KMT5B, KMT5C, LIG1, LIG4, LOC128966632, LRIG3, MACROH2A1, MAD2L2, MBD4, MCM8, MCM9, MCMDC2, MCRS1, MDC1, MEN1, MGME1, MGMT, MLH1, MLH3, MMS19, MMS22L, MORF4L1, MORF4L2, MPG, MRE11, MRNIP, MSH2, MSH3, MSH5, MSH6, MUS81, MUTYH, NABP1, NABP2, NBN, NEIL1, NEIL2, NEIL3, NFRKB, NHEJ1, NME3, NONO, NOP53, NPM1, NSMCE1, NSMCE3, NSMCE4A, NTHL1, NUCKS1, NUDT1, OGG1, OTUB1, PAGR1, PALB2, PARK7, PARP1, PARP2, PARP3, PARP4, PARP9, PARPBP, PAXIP1, PAXX, PCLAF, PCNA, PELI1, PIF1, PMS1, PMS2, PNKP, POGZ, POLA1, POLB, POLD1, POLD2, POLD3, POLD4, POLDIP2, POLE, POLH, POLI, POLK, POLL, POLM, POLN, POLQ, PPP5C, PRIMPOL, PRKDC, PRMT6, PRPF19, PSMD14, PSME4, PTTG1, PWWP3A, RAD1, RAD18, RAD21, RAD23A, RAD23B, RAD50, RAD51, RAD51AP1, RAD51B, RAD51C, RAD51D, RAD52, RAD54B, RAD54L, RBBP4, RBBP8, RBX1, RECQL, RECQL4, RECQL5, REV1, REV3L, RFC3, RFC5, RFWD3, RHNO1, RIF1, RNF111, RNF113A, RNF138, RNF168, RNF169, RNF8, RPA1, RPA2, RPA3, RPA4, RPS3, RRM2, RRM2B, RTEL1, RUVBL1, RUVBL2, SAMHD1, SETD2, SETMAR, SETX, SFPQ, SFR1, SHLD1, SHLD2, SHLD3, SHPRH, SIRT6, SIRT7, SLF1, SLF2, SLX1B, SLX4, SMARCA5, SMARCAD1, SMC1A, SMC3, SMC5, SMC6, SMCHD1, SMUG1, SPIDR, SPRTN, SSRP1, STUB1, SUPT16H, SWI5, SWSAP1, TAOK1, TAOK3, TDG, TDP1, TDP2, TEX15, TEX264, TFPT, TICRR, TIMELESS, TONSL, TOPBP1, TP53BP1, TRAIP, TREX1, TREX2, TRIM28, TRIP12, TTC5, UBE2A, UBE2B, UBE2D2, UBE2N, UBE2T, UBE2W, UBQLN4, UBR5, UCHL5, UFL1, UHRF1, UIMC1, UNG, USP1, USP10, USP28, USP3, USP47, USP51, USP7, UVRAG, UVSSA, VCP, VCPIP1, WDR48, WHR1, WRAP53, WRN, WRNIP1, XAB2, XPA, XPC, XRCC1, XRCC2, XRCC3, XRCC4, XRCC5, XRCC6, YY1, ZBTB1, ZFYVE26, ZGRF1, ZNF668, ZRANB3, ZSWIM7

Column: mmc3.xlsx-Fig_4E-Nuclear_Proteins
Genes (101): ACTB, ANLN, API5, ATXN2L, CAND1, CCAR2, CDKN2AIP, CHD4, CNOT1, CPNE3, CPSF1, CSTF2, CSTF3, DCTN1, DDX21, DHX9, EDC4, EEF1A1, EEF1A2, EEF2, EIF4G1, ELP1, FAT1, FUBP1, FUBP3, G3BP1, GPKOW, H1-2, HCFC1, HSP90AA1, HSPA8, HSPA9, ILF2, ILF3, KAT5, KDM1A, KHSRP, KPNA2, KPNB1, LUC7L2, MATR3, MCM3, MRE11, MTA2, MTDH, MTREX, MYBBP1A, NAP1L4, NCAPD2, NONO, NUCLEOLIN, NUP153, PCBP1, PCBP2, PDS5A, PKM, PLK1, PPP1R10, PPP2R1A, PPP4R2, PRKDC, PRPF19, PRPF8, PRRC2A, PTBP1, RAD50, RANBP2, RANGAP1, RNF40, RPA2, RUVBL1, RUVBL2, SAFB, SERBP1, SF3A1, SF3B1, SF3B2, SF3B3, SMC1A, SMC2, SMC3, SMC4, SMU1, SND1, SRP68, SRRM2, SYMPK, TCEA1, TCOF1, TMPO, TPR, TRIM28, TRIM33, UBR5, VAPA, VCP, VIM, XRCC5, XRCC6, YBX1, ZC3HAV1
